Paper: PMC11923435
Source: Rummagene, which extracts columns of genes from supplementary tables. Genes are given as human symbols even where the study used another organism, and not in the table's order.

Column: BLOOD_BLD-2024-024429-mmc1.pdf-1-CUL4A
Genes (8): MYC, IKZF3, UBE2D3, IRF4, UBE2G1, DDB1, CUL4B, IKZF1

Column: BLOOD_BLD-2024-024429-mmc1.pdf-3-CRBN_2
Genes (18): CUL4B, COPS7B, COPS3, COPS2, DDB1, IKZF3, UBE2D3, IKZF1, COPS9, IRF4, COPS4, COPS6, COPS5, MYC, COPS8, UBE2G1, GPS1, COPS7A

Column: BLOOD_BLD-2024-024429-mmc1.pdf-3-CRBN
Genes (19): UBE2D3, COPS7A, CUL4B, COPS6, COPS2, DDB1, GPS1, IKZF3, IKZF1, CUL4A, COPS8, COPS4, MYC, COPS9, UBE2G1, COPS7B, COPS3, COPS5, IRF4

Column: BLOOD_BLD-2024-024429-mmc1.pdf-4-DDB1; BLOOD_BLD-2024-024429-mmc1.pdf-4-DDB1_1
Genes (14): COPS5, UBE2G1, COPS6, COPS7B, IKZF1, COPS3, COPS7A, COPS4, MYC, COPS2, IRF4, IKZF3, UBE2D3, GPS1

Column: BLOOD_BLD-2024-024429-mmc2.xlsx-Supplemental_Table_1-Unnamed_1
Genes (19): COPS5, UBE2D3, MYC, UBE2G1, COPS9, GPS1, IKZF3, COPS7A, COPS2, COPS6, COPS8, IKZF1, IRF4, COPS4, COPS3, CUL4A, CUL4B, CRBN, DDB1
